Paper: PMC3669416 (part 5 of 10)
Source: Rummagene, which extracts columns of genes from supplementary tables. Genes are given as human symbols even where the study used another organism, and not in the table's order.

Column: pone.0064838.s001.xls-wHTT-Unnamed_17
Genes (33): AGO2, AGO3, APC, CHD3, CLTC, CREBBP, FOXP2, GUCY1A2, HDAC1, HDAC3, HSPE1, INSM1, KAT2A, MDM2, MEF2D, NCOA3, NCOR1, NLGN2, NLGN3, NRIP1, SIN3A, SIN3B, SMARCA4, SMARCE1, SNCA, SP1, SUMO2, TNF, TP53, UBC, UBD, ZBP1, ZNF217

Column: pone.0064838.s001.xls-wHTT-Unnamed_18
Genes (30): AKT1, BCORL1, BTRC, CABIN1, DLGAP1, EHMT1, GIGYF2, GMNN, GRIN2A, GRIN2B, HDAC1, HDAC2, HDAC3, HDAC4, IKZF1, KAT2B, KIF13B, MDM2, MEN1, NCOR1, PRMT5, SMARCA4, SUMO2, TBP, TP73, UBC, UBE2I, USO1, ZDHHC17, ZNF217

Column: pone.0064838.s001.xls-wHTT-Unnamed_19
Genes (29): AKT1, BRCA1, CDC42, CLTC, CTBP1, DLGAP1, EHMT2, H3-4, HDAC2, HDAC3, HDAC5, HGS, HPCA, HSD11B2, HTR2C, KAT2B, MAPK7, NLGN2, REST, SP1, SUMO2, TBK1, TBP, TCF7L2, TGIF1, TP73, UBC, WIZ, YWHAG

Column: pone.0064838.s001.xls-wHTT-Unnamed_20
Genes (25): AKT1, BIRC3, CASP8, CBX4, CLTC, CTBP1, CTBP2, HDAC1, HDAC4, HDAC9, HIRA, IKZF1, KCNA5, MEF2D, NUP93, PRKN, PRMT5, RCOR1, RREB1, SEMA4C, SUB1, SUMO2, TCF4, TPR, UBC

Column: pone.0064838.s001.xls-wHTT-Unnamed_21
Genes (26): BIRC7, CARM1, ERBB3, GRIN2A, HDAC2, HDAC5, HSD11B2, HSPD1, IKZF1, KAT2B, LRP1, MAPK1, MDM2, MEF2A, NUP205, PRKN, RNF2, SMARCA4, SMARCC2, SOX2, SPEN, SUMO2, TNRC6A, UBC, YLPM1, YWHAG

Column: pone.0064838.s001.xls-wHTT-Unnamed_22
Genes (26): ACTN2, AKT1, BCL3, BRCA1, DDX20, DLG1, EP300, GORASP1, GRIK2, GRIN2A, HDAC5, HDAC9, IKZF1, IKZF4, MAPK1, REST, SENP3, SP1, SPEN, SREBF2, SUMO1, TBL1X, TBP, TP53, UBC, ZEB1

Column: pone.0064838.s001.xls-wHTT-Unnamed_23
Genes (23): BCL3, CHD3, CREBBP, DLG2, GRIK2, HDAC9, KAT2A, KAT2B, KHDRBS1, KMT2A, MAP3K14, MAPK1, MAPK14, MEF2D, RBBP5, SATB1, SIN3A, SMARCA4, SMARCC2, SUB1, TBKBP1, UBC, YWHAE

Column: pone.0064838.s001.xls-wHTT-Unnamed_24
Genes (18): BRCA1, CABIN1, CDYL, COPS5, CTBP1, DLG3, GMNN, HSPB1, HSPD1, NCOR1, NEUROD1, PSMC3, SREBF2, SUMO2, TP53, UBE2I, USO1, YWHAE

Column: pone.0064838.s001.xls-wHTT-Unnamed_25
Genes (17): BCL2, BIRC2, BRCA1, CACNG2, CTBP1, CTBP2, FBXW11, KAT2B, LCOR, MDM2, NRIP1, NUP98, PNN, REST, SMARCA4, TBL1X, UBC

Column: pone.0064838.s001.xls-wHTT-Unnamed_26
Genes (15): AKT1, BIRC3, GIGYF2, HDAC1, HSPD1, MAP3K11, MEN1, NFATC2, REST, SERPINH1, SMARCE1, SUMO1, TP53, TP73, UBC

Column: pone.0064838.s001.xls-wHTT-Unnamed_27
Genes (14): BIRC2, BIRC5, GEMIN4, LGI1, NCOA3, SATB1, SIN3B, SMAD6, SP1, TBP, TP73, UBC, UBE2I, YWHAQ

Column: pone.0064838.s001.xls-wHTT-Unnamed_28
Genes (12): BCL3, BIRC3, BLM, CREBBP, EP300, EXOC4, IKZF1, KDM1A, KMT2A, MEN1, SUMO2, TP63

Column: pone.0064838.s001.xls-wHTT-Unnamed_29
Genes (12): ACTL6B, BIRC5, CTNNA1, GRIA2, HDAC3, HEY2, MAPK1, NFATC2, RCOR1, SOX2, UBC, UBE2I

Column: pone.0064838.s001.xls-wHTT-Unnamed_30
Genes (9): BIRC7, BRCA1, CDYL, CTTN, MAP1A, NUB1, NUP205, SMARCC2, TP73

Column: pone.0064838.s001.xls-wHTT-Unnamed_31
Genes (9): CASP6, CFLAR, CREBBP, DYNLL2, GIGYF2, KDM1A, MEF2A, REST, SP1

Column: pone.0064838.s001.xls-wHTT-Unnamed_32
Genes (7): CHD3, EGFR, KCNA1, KDM5C, MDM2, SATB1, THAP11

Column: pone.0064838.s001.xls-wHTT-Unnamed_33
Genes (8): BRCA1, DCC, FZD1, KDM1A, LCORL, RREB1, SNCA, SUMO2

Column: pone.0064838.s001.xls-wHTT-Unnamed_34
Genes (8): CREBBP, EHMT1, KCNJ4, NDUFS1, RBX1, SENP3, SMARCA4, TCF7L2

Column: pone.0064838.s001.xls-wHTT-Unnamed_35
Genes (8): CARM1, CTTN, EHMT2, KCNA4, LRRC1, NFYC, SOX2, YWHAE

Column: pone.0064838.s001.xls-wHTT-Unnamed_36
Genes (8): BID, FXR2, FZD4, HDAC2, HDAC3, KAT2A, LCOR, WIZ

Column: pone.0064838.s001.xls-wHTT-Unnamed_37
Genes (7): BLM, GRIN2A, GTF2B, KAT2B, NLGN1, NUP93, UBC

Column: pone.0064838.s001.xls-wHTT-Unnamed_38
Genes (7): ADGRB1, COPS5, GRIN2B, HDAC1, HEY2, HIC1, INSM1

Column: pone.0064838.s001.xls-wHTT-Unnamed_39
Genes (7): ABL1, BMX, COPS5, CTBP2, DLGAP3, HDAC2, IKZF1

Column: pone.0064838.s001.xls-wHTT-Unnamed_40
Genes (7): BCL2, BRCA1, FZD7, HDAC4, HDAC9, RCOR1, SP1

Column: pone.0064838.s001.xls-wHTT-Unnamed_41
Genes (6): GRIK1, MAD2L1, NRIP1, RAC1, RBBP5, THAP11

Column: pone.0064838.s001.xls-wHTT-Unnamed_42
Genes (5): HDAC4, LIN7A, MAPK14, MEN1, RCOR1

Column: pone.0064838.s001.xls-wHTT-Unnamed_43
Genes (6): HSPD1, KAT8, MAP3K11, NOS1, SMARCA4, SP1

Column: pone.0064838.s001.xls-wHTT-Unnamed_44
Genes (6): MAP3K14, NUP98, PRKCA, SATB1, SIN3A, SMARCC2

Column: pone.0064838.s001.xls-wHTT-Unnamed_45
Genes (6): EHMT2, GRIN2C, NDUFS1, SIN3B, TP73, YWHAG

Column: pone.0064838.s001.xls-wHTT-Unnamed_46
Genes (5): CTNNA1, HSPB1, PTPRG, RPS10, SPEN

Column: pone.0064838.s001.xls-wHTT-Unnamed_47
Genes (5): ASIC3, HDAC2, LRP1, REST, SMARCE1

Column: pone.0064838.s001.xls-wHTT-Unnamed_48
Genes (5): APC, DYNLL1, HEY2, HTR2A, LRP8

Column: pone.0064838.s001.xls-mHTT-HMGB1
Genes (1520): AATF, ABCA1, ABCD3, ABCD4, ABL1, ACACA, ACADM, ACD, ACE2, ACTA2, ACTC1, ADD1, ADH5, ADNP2, AFG3L2, AGBL2, AGO1, AGO2, AGT, AHR, AIFM1, AIMP2, AIRE, AKAP5, AKAP6, AKAP8L, AKAP9, AKIP1, AKT1, AMBRA1, ANAPC2, ANAPC5, ANAPC7, ANKRD2, ANKRD24, ANTKMT, ANXA1, ANXA3, ANXA4, ANXA7, APAF1, APBB1IP, APC, APEX1, APOH, APP, APPBP2, APTX, AR, ARAP1, ARHGAP17, ARHGAP29, ARHGDIA, ARHGEF6, ARID2, ARID4A, ARID4B, ARIH2, ARL15, ARL3, ARMC1, ARNT, ARNT2, ARR3, ARRB1, ARRB2, ASAP1, ASF1A, ASPM, ATF1, ATF2, ATF3, ATF4, ATF6, ATF6B, ATF7IP, ATF7IP2, ATG14, ATG3, ATG5, ATG7, ATM, ATP23, ATP5MF, ATP6V1E1, ATR, ATRX, ATXN1, ATXN3, ATXN7, AURKA, AURKB, AXIN1, BABAM2, BACH1, BAG1, BAG2, BAG5, BAIAP2L1, BAK1, BANF1, BANP, BARD1, BAX, BAZ1A, BAZ1B, BCAP31, BCL11A, BCL11B, BCL2, BCL2L1, BCL3, BCL6, BCL6B, BCOR, BCR, BECN1, BHLHE41, BICRA, BICRAL, BID, BIN1, BIRC2, BIRC5, BLM, BMAL1, BMP1, BRCA1, BRCA2, BRCC3, BRD2, BRD4, BRD8, BRF1, BRF2, BRMS1, BRWD1, BTAF1, BTBD2, BTG1, BTRC, C1QBP, CABIN1, CABLES1, CABLES2, CACNA1C, CALCOCO1, CALM1, CAMK2A, CAMK2G, CAMKK2, CARM1, CARS1, CASK, CASP1, CASP10, CASP14, CASP2, CASP3, CASP4, CASP6, CASP7, CASP8, CASP8AP2, CASP9, CBFA2T2, CBL, CBLC, CBX5, CBX8, CCAR1, CCDC106, CCDC124, CCDC14, CCL18, CCNA1, CCNA2, CCNB1, CCNC, CCND1, CCND3, CCNE1, CCNG1, CCNH, CCT5, CD101, CD4, CD40, CD99, CDC14A, CDC14B, CDC16, CDC20, CDC27, CDC37, CDC37L1, CDC42, CDC5L, CDC6, CDC73, CDCA5, CDH1, CDK1, CDK2, CDK3, CDK4, CDK5, CDK5RAP2, CDK7, CDK8, CDK9, CDKN1A, CDKN2A, CDKN2C, CEBPB, CEBPD, CEBPZ, CENPU, CFAP263, CFLAR, CFP, CHAF1A, CHCHD2, CHD1L, CHD3, CHD4, CHD8, CHEK1, CHEK2, CHUK, CIAO1, CIAO2B, CIC, CITED1, CITED2, CKMT1B, CLINT1, CLIP1, CLOCK, CLU, CMTM6, CMYA5, CNN1, COBL, COBLL1, COIL, COL9A2, COP1, COPB2, COPS2, COPS5, COX17, COXFA4L2, CPSF1, CPSF2, CPSF3, CPSF6, CRADD, CREB1, CREBBP, CREG1, CREM, CRIP1, CRMP1, CRX, CSK, CSN2, CSNK1A1, CSNK2A1, CSNK2A2, CSNK2B, CSTF2, CSTF2T, CTBP1, CTCF, CTCFL, CTDP1, CTNNB1, CTTN, CUL1, CUL7, CUL9, CUX1, CYFIP2, CYP4V2, DAB2IP, DACH1, DAPK1, DAXX, DBI, DBNL, DCAF6, DCTN1, DCTN2, DCUN1D1, DDAH1, DDB2, DDX17, DDX21, DDX49, DDX5, DEAF1, DEDD, DEDD2, DEK, DEPTOR, DGCR8, DHFR, DHX30, DHX58, DHX9, DIAPH3, DICER1, DLG4, DLX2, DMXL1, DNAJA1, DNAJB1, DNAJB2, DNAJB6, DNAJC13, DNAJC3, DNM1, DNM1L, DNM2, DNMT1, DNMT3B, DNTT, DOCK11, DOCK3, DOT1L, DPF2, DPH1, DPPA4, DPYSL4, DR1, DRAP1, DST, DVL1, DVL2, DYNC1H1, DZIP3, E2F1, E2F3, E2F4, E4F1, EBF1, EBNA1BP2, EDC4, EDF1, EEF1A1, EEF1G, EEF2, EFCAB6, EFEMP2, EFNA1, EGFL6, EGFR, EGR1, EHBP1, EHMT1, EHMT2, EID1, EIF2AK2, EIF2S1, EIF2S2, EIF3B, EIF3C, EIF3E, EIF3F, EIF4EBP1, EIF6, ELF1, ELF3, ELL, ELL3, EMD, EP300, EPAS1, EPHA3, EPS15, ERCC2, ERCC3, ERCC6, ERH, ESR1, ESR2, ESRRA, ESRRB, ESRRG, ETHE1, ETS1, ETS2, ETV6, EWSR1, EXOSC5, EZH2, EZR, FADD, FAF1, FANCC, FARSA, FARSB, FAS, FASLG, FBP1, FBXO11, FBXO42, FBXO9, FBXW7, FCHSD1, FEZ1, FEZF1, FGFR1, FIS1, FKBP1A, FKBP3, FKBP4, FKBP8, FMNL1, FN1, FOS, FOSB, FOSL1, FOXF2, FOXM1, FOXO1, FOXO3, FOXO4, FTH1, FTSJ3, FUS, FXYD6, FZD7, G3BP1, G3BP2, GABARAPL1, GABBR2, GABPA, GABRD, GADD45A, GADD45G, GAL3ST4, GAP43, GAPDH, GAS7, GATA1, GATA3, GATA4, GATA6, GBA1, GCM1, GIT1, GLI3, GNAS, GNL3, GNL3L, GOPC, GOT2, GP6, GPHN, GPR37, GPS2, GRB2, GRB7, GRIK5, GRIN2B, GRIP1, GRK4, GRK5, GRM5, GSE1, GSK3B, GSPT1, GSTM4, GSTP1, GTF2A1, GTF2A1L, GTF2A2, GTF2B, GTF2E1, GTF2E2, GTF2F1, GTF2F2, GTF2H1, GTF2H4, GTF2I, GTF3C2, GTF3C3, GTF3C4, GTF3C5, GTPBP4, GZMA, H1-2, H2AC20, H2AC21, H2AX, H3-3A, H3-4, H3C1, H3C6, H4C1, H4C16, HABP4, HACL2, HAP1, HBP1, HBZ, HCFC1, HDAC1, HDAC2, HDAC3, HDAC4, HDAC5, HDAC7, HDAC9, HDGF, HECW2, HERC1, HERC2, HERC3, HERPUD1, HES1, HES6, HEY2, HGS, HIC1, HIF1A, HIP1, HIPK1, HIPK2, HIPK3, HK2, HLA-DRA, HLA-DRB1, HLA-DRB3, HLA-DRB4, HLA-DRB5, HMGA1, HMGA2, HMGB2, HMMR, HMOX2, HNF1A, HNF4A, HNF4G, HNRNPC, HNRNPCL1, HNRNPK, HOMER1, HOXA10, HOXA9, HOXB1, HOXB2, HOXB3, HOXB4, HOXB6, HOXB7, HOXB9, HOXC11, HOXC4, HOXC6, HOXD10, HOXD11, HOXD12, HOXD13, HOXD3, HOXD4, HOXD8, HOXD9, HSF1, HSP90AA1, HSPA13, HSPA1A, HSPA1L, HSPA4, HSPA5, HSPA8, HSPA9, HSPB1, HSPD1, HTR2C, HTRA2, HTT, HUWE1, ID2, IFI16, IFNAR2, IFRD1, IFT57, IGF1R, IGF2BP1, IKBKB, IKBKG, IKZF1, IKZF2, IKZF3, IKZF4, ILF2, ILF3, IMMT, ING1, ING2, ING4, ING5, INSIG2, IQGAP1, IRF1, IRF2, IRF3, IRF5, IRF7, IRF8, IRF9, IRS1, ITCH, ITGA6, ITGB3BP, JADE2, JOSD1, JUN, JUNB, KANSL1, KARS1, KAT2A, KAT2B, KAT5, KAT6A, KAT7, KAT8, KCNE3, KCNH1, KCNN2, KCNN3, KCNN4, KCTD17, KDM1A, KDM5A, KDM5C, KHDRBS1, KIAA0408, KIF1B, KLF1, KLF10, KLF11, KLF13, KLF16, KLF4, KLF5, KLF6, KLF8, KLF9, KLHL42, KMT2A, KMT2E, KMT5A, KPNA2, KPNA3, KPNA4, KPNA6, KPNB1, KRAS, L3MBTL1, LACTB, LAMA3, LAMA4, LAMTOR5, LANCL1, LBR, LDB1, LIG3, LIG4, LIMK1, LMO2, LMO4, LMO7, LRIF1, LRPAP1, LRPPRC, LRRK2, LTF, LUC7L, LY96, LYAR, LYL1, MAD2L1BP, MAF, MAFK, MAGEA11, MAGEA2, MAGEB18, MAGED1, MAML1, MAP1LC3A, MAP1LC3B, MAP3K14, MAP3K5, MAP3K8, MAP4K2, MAPK1, MAPK10, MAPK14, MAPK3, MAPK8, MAPK9, MAPKAP1, MAPT, MATR3, MAVS, MBD2, MBD3, MBD3L1, MBD4, MBIP, MCF2L2, MCM2, MDC1, MDH1, MDM2, MDM4, MECOM, MECP2, MED1, MED17, MED21, MED25, MEF2C, MEF2D, MEIS2, MEN1, METAP2, MFN1, MFN2, MGMT, MICALL1, MIEF2, MIER1, MIP, MKNK1, MKX, MLF1, MLF2, MLLT1, MLLT3, MLST8, MMS19, MNAT1, MNT, MORF4L1, MORF4L2, MOV10, MPHOSPH6, MPP3, MRE11, MRPS9, MSH2, MSH6, MSL2, MSN, MSX1, MSX2, MT-ATP8, MTA1, MTA2, MTF1, MTHFSD, MTOR, MTPN, MXD1, MXD3, MYB, MYBL1, MYBL2, MYBPC1, MYC, MYCBP2, MYCN, MYH9, MYL9, MYLK, MYO7A, MYO9B, MYOD1, MYOG, N4BP2, NAA15, NAGK, NAP1L5, NAT10, NBL1, NBN, NBR1, NCAN, NCF4, NCOA1, NCOA2, NCOA3, NCOA6, NCOR1, NCOR2, NDN, NDRG1, NDUFB9, NEB, NEDD8, NEUROD1, NEUROG1, NEXN, NFATC2, NFATC4, NFE2, NFE2L2, NFKB1, NFKB2, NFKBIA, NFKBIE, NFKBIZ, NFX1, NFYA, NFYB, NFYC, NGFR, NIPSNAP3A, NIT1, NKRF, NKX2-1, NKX2-2, NKX3-1, NKX3-2, NLK, NLRC4, NLRP1, NOC2L, NOC3L, NOD1, NOL3, NOL7, NONO, NOP2, NOP53, NOS3, NOTCH1, NOTCH4, NPAS2, NPAS4, NPAT, NPM1, NPRL3, NQO2, NR0B2, NR1H2, NR1H3, NR1H4, NR2E1, NR2E3, NR2F1, NR3C1, NR4A1, NR4A2, NR5A1, NRBF2, NRGN, NSD2, NT5C2, NTRK1, NUB1, NUCLEOLIN, NUDT21, NUMB, NUP98, OGA, OGT, ONECUT1, OPALIN, OPRM1, OPTN, ORC2, ORC3, ORC4, ORC6, OSMR, OSTF1, OTUB1, OTUD1, OTUD5, P4HB, PA2G4, PABPC4, PACSIN1, PACSIN2, PACSIN3, PADI4, PAEP, PAFAH1B2, PAFAH1B3, PAK1, PAM, PAPOLA, PAPOLG, PARK7, PARP1, PAX3, PAX6, PBX1, PCBD1, PCDHA4, PCK1, PCM1, PCNA, PCNT, PDCD2, PDCD7, PDE1A, PDGFRB, PDIA2, PDIA3, PDK1, PDLIM7, PDPK1, PDX1, PEA15, PECAM1, PELP1, PEX11A, PEX11B, PEX11G, PFDN1, PFDN5, PFN2, PGAM1, PGR, PHACTR4, PHB1, PHF1, PHF12, PHOX2A, PIAS1, PIAS2, PIAS3, PIAS4, PICK1, PIDD1, PIK3C3, PIK3CA, PIK3R4, PIN1, PINK1, PIWIL1, PKM, PLAAT3, PLAGL1, PLAT, PLCD1, PLCG1, PLD2, PLG, PLK3, PML, PMVK, PNP, PNRC2, POGZ, POLA1, POLR1G, POLR2A, POLR2B, POLR3C, POLR3F, POT1, POU1F1, POU2F1, POU2F2, POU3F2, POU3F4, POU5F1, PPA1, PPARG, PPARGC1A, PPEF1, PPEF2, PPID, PPIL2, PPME1, PPOX, PPP1CA, PPP1CC, PPP1R13L, PPP2R2A, PPP2R5A, PPP4C, PQBP1, PRAM1, PRDM2, PRDX1, PRKAA1, PRKAA2, PRKCA, PRKCD, PRKCI, PRKCZ, PRKDC, PRKG1, PRKN, PRKRA, PRKRIP1, PRLR, PRMT1, PRMT3, PRMT5, PRPF40A, PRR5, PSEN1, PSEN2, PSIP1, PSMA1, PSMA3, PSMA4, PSMC2, PSMC3, PSMC5, PSMD10, PSMD11, PSMD12, PSMD2, PSMD4, PSME3, PTBP2, PTEN, PTGES3, PTGS2, PTK2, PTMA, PTMS, PTOV1, PTPRA, PTPRO, PTPRZ1, PTTG1, PUM3, PURA, PWP1, PYGO2, QRICH2, QRSL1, QTRT1, RAB4A, RAC1, RAD1, RAD23A, RAD23B, RAD51, RAF1, RAG1, RAI1, RALA, RALB, RALBP1, RALGDS, RAN, RANBP2, RAP1A, RAP1B, RARA, RASA1, RASD2, RB1, RB1CC1, RBBP4, RBBP5, RBBP7, RBM39, RBM5, RBP1, RBPJ, RCC1, RCHY1, RDX, REL, RELA, RELB, RER1, REST, RFC1, RFFL, RFWD3, RGS2, RGS20, RHEB, RHOA, RIC8A, RICTOR, RIPK1, RIT2, RLIM, RNF146, RNF185, RNF20, RNF34, RNF38, RNF4, RNF41, RNF43, RPA1, RPA2, RPL11, RPL13A, RPL22, RPL23, RPL23A, RPL26, RPL35A, RPL5, RPLP1, RPP14, RPS10, RPS14, RPS15A, RPS25, RPS3, RPS4Y1, RPS6, RPS6KA1, RPS6KA2, RPS6KA3, RPS6KA5, RPS6KB1, RPS7, RPS8, RPTOR, RRAS2, RRM2, RRM2B, RRN3, RRP8, RSF1, RTKN2, RTL5, RTL8A, RUBCN, RUBCNL, RUNX1, RUNX1T1, RUNX2, RUVBL1, RUVBL2, RXRA, RYBP, RYK, S100A4, S100A8, S100B, SAP130, SAP18, SAP25, SAP30, SAP30L, SARNP, SAT1, SATB1, SCAPER, SCLT1, SCN5A, SDHC, SEH1L, SELENOF, SENP3, SEPTIN5, SEPTIN8, SERBP1, SERPINB9, SERPINH1, SERPINI2, SERTAD1, SET, SETD1A, SETD2, SETD7, SETDB1, SF1, SF3B1, SFN, SFPQ, SH3GL1, SH3GL2, SH3GL3, SH3KBP1, SHC3, SIM2, SIN3A, SIN3B, SIRT1, SIRT2, SIRT3, SIRT6, SIVA1, SKI, SKIL, SKP2, SLC11A2, SLC27A4, SLC6A3, SLC9A1, SLF2, SLTM, SLX1B, SMAD1, SMAD2, SMAD3, SMAD4, SMAD7, SMARCA2, SMARCA4, SMARCA5, SMARCAD1, SMARCB1, SMARCC1, SMARCC2, SMARCD2, SMARCE1, SMC1A, SMC3, SMN1, SMURF1, SMYD2, SNAPC2, SNAPC4, SNAPIN, SNCA, SNCAIP, SND1, SNIP1, SNRPB2, SNRPN, SNTA1, SNU13, SNURF, SNW1, SNX6, SOX10, SOX2, SOX4, SP1, SP3, SP4, SPAG9, SPARC, SPI1, SPIB, SPSB1, SPTBN1, SQSTM1, SRC, SRCAP, SREBF1, SREBF2, SRF, SRP14, SRRM1, SRRM2, SRSF10, SRSF4, SRSF5, SRY, SS18L1, SSB, STAG1, STAT1, STAT2, STAT3, STAT6, STAU1, STAU2, STIM2, STIP1, STK11, STK4, STUB1, STX5, STX8, SUB1, SUDS3, SULT1E1, SUMO1, SUMO2, SUMO3, SUMO4, SUPT3H, SUPT7L, SUV39H1, SUZ12, SYK, SYN1, SYNE2, SYNJ1, SYT1, SYT11, SYVN1, TAB2, TAC1, TACC2, TADA1, TADA2A, TADA3, TAF1, TAF10, TAF11, TAF12, TAF13, TAF15, TAF1A, TAF1B, TAF1C, TAF1D, TAF1L, TAF2, TAF3, TAF4, TAF4B, TAF5, TAF5L, TAF6, TAF6L, TAF7, TAF7L, TAF8, TAF9, TAL1, TARBP2, TARDBP, TBC1D7, TBCD, TBK1, TBL1X, TBP, TBPL1, TBPL2, TBX21, TCEA1, TCF12, TCF3, TCF4, TCF7L2, TDG, TELO2, TEP1, TERF1, TERF2, TERF2IP, TERT, TFAP2A, TFAP2C, TFCP2, TFDP1, TFF1, TGIF1, TGM2, TGS1, THAP11, THAP12, THAP8, THOP1, THRA, THRB, TK1, TLE1, TLE5, TLX3, TMCO6, TMPO, TNFAIP3, TNFRSF10A, TNFRSF10B, TNFRSF1A, TNIP2, TNIP3, TNNT1, TNNT3, TOE1, TOLLIP, TOMM20, TOP1, TOP2A, TOP2B, TOPORS, TP53, TP53BP1, TP53BP2, TP53INP1, TP53RK, TP73, TPM4, TPT1, TRABD, TRADD, TRAF1, TRAF2, TRAF6, TRDN, TRERF1, TRIAP1, TRIM24, TRIM27, TRIM28, TRIM32, TRIM63, TRIP13, TRIP4, TRMT11, TRPV1, TRPV6, TRRAP, TSC1, TSC22D3, TSG101, TSPYL1, TTI1, TTK, TTLL5, TUBA1A, TUBG1, TXN, UBC, UBE2A, UBE2E2, UBE2G1, UBE2I, UBE2J1, UBE2L3, UBE2L6, UBE2N, UBE3A, UBE4B, UBQLN1, UBR5, UBTF, UCHL1, UCHL5, UFD1, UGDH, UHRF2, UIMC1, UNC119, UNC5CL, USF1, USF2, USF3, USO1, USP10, USP11, USP16, USP2, USP20, USP22, USP25, USP29, USP39, USP42, USP7, USP9Y, UTP14A, UTP3, UVRAG, VAV1, VBP1, VDR, VHL, VIM, VRK1, VRK2, WAS, WASL, WBP4, WDR33, WDR48, WDR5, WDR62, WIPF1, WRN, WT1, WWOX, XIAP, XPC, XRCC1, XRCC4, XRCC5, XRCC6, XRN2, YBX1, YWHAE, YWHAQ, YWHAZ, YY1, ZBTB16, ZBTB2, ZBTB24, ZBTB4, ZBTB7A, ZBTB7B, ZBTB9, ZCCHC10, ZDHHC17, ZEB1, ZFP36, ZHX1, ZMIZ1, ZMIZ2, ZMYM2, ZMYND11, ZNF148, ZNF20, ZNF24, ZNF346, ZNF420, ZNF639, ZNF668, ZNF691, ZNF746, ZNF76, ZNHIT1, ZWINT

Column: pone.0064838.s001.xls-mHTT-HTT
Genes (570): ABCA1, ABL1, ACADM, ACD, AIFM1, AIMP2, AKAP8L, AKT1, ANAPC2, ANKRD2, APC, APEX1, AR, ARNT2, ARR3, ARRB1, ATF4, ATG3, ATG7, ATM, ATR, ATXN1, ATXN3, ATXN7, AURKA, AURKB, AXIN1, BAX, BCL2, BCL2L1, BCL6, BCOR, BCR, BECN1, BIN1, BIRC5, BLM, BRCA1, BRCA2, BRD4, BRF2, BRMS1, BTBD2, BTRC, C1QBP, CABLES2, CALCOCO1, CALM1, CAMKK2, CARM1, CASP1, CASP10, CASP14, CASP2, CASP8, CASP9, CBFA2T2, CBL, CBX5, CBX8, CCNA1, CCNB1, CCND1, CCND3, CCT5, CD4, CDC42, CDC5L, CDC6, CDC73, CDK3, CDK4, CDK7, CDK9, CDKN1A, CDKN2A, CDKN2C, CEBPB, CEBPZ, CFLAR, CHD3, CHD4, CHEK1, CHUK, CITED2, CLOCK, COP1, COPS2, COPS5, CPSF1, CPSF6, CREBBP, CRMP1, CRX, CSK, CSNK1A1, CSNK2A1, CSNK2B, CTBP1, CTCF, CTNNB1, CTTN, CUL1, CUX1, DAXX, DBNL, DCTN1, DDX5, DEDD, DHX30, DLG4, DNAJA1, DNAJC3, DNM1L, DNM2, DNMT3B, DPYSL4, DVL1, E2F1, EEF1A1, EEF1G, EFNA1, EGFR, EGR1, EID1, EIF2AK2, EIF6, ELL, ELL3, EMD, EP300, EPHA3, ERCC3, ERH, ESR1, ESRRB, ESRRG, ETS1, EWSR1, EZR, FADD, FAF1, FANCC, FAS, FBP1, FBXO11, FBXW7, FEZ1, FGFR1, FIS1, FN1, FOS, FOXM1, FOXO3, FTH1, FUS, GABARAPL1, GADD45A, GAPDH, GAS7, GCM1, GIT1, GNAS, GPS2, GRB2, GRIK5, GSE1, GSK3B, GTF2B, GTF2F1, GTF2F2, GTF2H1, GTF3C2, GTF3C3, H2AX, H3-3A, H3-4, H3C1, H4C1, HAP1, HCFC1, HDAC1, HDAC2, HDAC3, HDAC4, HDAC5, HDGF, HERC2, HERPUD1, HES1, HIF1A, HIP1, HIPK2, HMGB1, HNRNPK, HOXB9, HOXC11, HSF1, HSP90AA1, HSPA1A, HSPA4, HSPA5, HSPA8, HSPB1, HTRA2, HTT, ID2, IFNAR2, IFRD1, IGF1R, IGF2BP1, IKBKG, ILF2, IMMT, ING1, ING4, IQGAP1, IRF1, IRF8, IRF9, IRS1, ITCH, JUN, KAT2A, KAT2B, KAT5, KAT7, KCNE3, KDM1A, KIAA0408, KLF1, KLF13, KMT2A, KMT5A, KPNB1, KRAS, LMO2, LRIF1, LYL1, MAFK, MAGED1, MAML1, MAP3K14, MAPK1, MAPK3, MAPT, MAVS, MBD2, MBD3, MCM2, MDC1, MDM2, MDM4, MED1, MED21, MFN2, MGMT, MKX, MLF2, MLST8, MNAT1, MPP3, MRE11, MSH2, MSH6, MSL2, MSN, MSX1, MSX2, MTOR, MYB, MYBPC1, MYC, MYLK, MYOG, NAT10, NBN, NCOA1, NCOA2, NCOA6, NCOR1, NCOR2, NDRG1, NDUFB9, NEDD8, NEUROG1, NFATC2, NFE2L2, NFKB1, NFKB2, NFKBIA, NFX1, NFYA, NFYC, NKX2-1, NLK, NLRC4, NOTCH1, NPM1, NR1H2, NR1H3, NR2E1, NR2F1, NR4A1, NRBF2, NTRK1, NUCLEOLIN, NUDT21, NUP98, ORC2, ORC6, PACSIN1, PACSIN3, PAEP, PAFAH1B2, PAFAH1B3, PAK1, PARK7, PARP1, PBX1, PCBD1, PCK1, PCM1, PCNA, PDK1, PDPK1, PDX1, PFDN1, PFN2, PHB1, PIAS1, PIAS2, PIAS3, PICK1, PIDD1, PIK3C3, PIK3CA, PIN1, PIWIL1, PKM, PLCG1, PLD2, PLG, PML, PNRC2, POLA1, POLR2A, POLR3C, POLR3F, POT1, POU2F1, POU3F2, POU5F1, PPARG, PPID, PPP2R5A, PQBP1, PRDX1, PRKAA2, PRKCD, PRKCI, PRKDC, PRKN, PRKRA, PRMT1, PRMT5, PRPF40A, PRR5, PSEN1, PSMA1, PSMA3, PSMC5, PSMD10, PSMD12, PSMD4, PTEN, PTK2, PTMA, PTPRO, PTPRZ1, RAC1, RAD23A, RAD23B, RAD51, RAF1, RALBP1, RALGDS, RANBP2, RAP1B, RARA, RASA1, RB1, RBBP4, RBBP5, RBBP7, RCC1, REL, RELA, RFC1, RGS2, RICTOR, RIPK1, RNF185, RNF4, RPA1, RPA2, RPL23, RPL23A, RPLP1, RPS10, RPS6, RPS6KA1, RPS6KB1, RPTOR, RTL5, RUNX1, RUNX2, RUVBL1, RUVBL2, RXRA, RYBP, RYK, SAP25, SAT1, SATB1, SENP3, SET, SETD2, SETDB1, SF3B1, SFPQ, SH3GL2, SH3GL3, SIN3A, SIN3B, SIRT1, SIRT3, SIRT6, SKP2, SLC6A3, SLC9A1, SMAD1, SMAD2, SMAD3, SMAD4, SMAD7, SMARCA2, SMARCA4, SMARCAD1, SMARCB1, SMARCC2, SMARCE1, SMC1A, SMC3, SMYD2, SNAPC4, SNAPIN, SNU13, SOX2, SP1, SP3, SPI1, SPSB1, SRC, SRF, SRRM1, SRRM2, SRSF5, SRY, SSB, STAT2, STAT3, STK4, STUB1, SUB1, SUDS3, SUMO1, SUMO2, SUMO4, SYK, SYNE2, SYVN1, TAB2, TAF1, TAF10, TAF11, TAF1C, TAF1L, TAF3, TAF5, TAF6, TAF9, TAL1, TARBP2, TBK1, TBP, TBPL1, TCF3, TCF4, TELO2, TERF1, TERF2, TERF2IP, TERT, TFAP2C, TGIF1, TGM2, THAP12, THRB, TLE1, TLE5, TLX3, TMPO, TNFAIP3, TNFRSF1A, TOLLIP, TOP1, TOP2A, TOPORS, TP53, TP53BP2, TP73, TRADD, TRAF1, TRAF2, TRAF6, TRIM24, TRIM27, TRIM28, TRIM63, TRIP4, TSC1, TSC22D3, TUBA1A, TXN, UBC, UBE2E2, UBE2I, UBQLN1, UCHL5, UIMC1, UNC119, USP11, USP20, USP22, USP25, USP39, UVRAG, VDR, VHL, VIM, WAS, WBP4, WDR33, WDR48, WIPF1, XIAP, XPC, XRCC1, XRCC5, XRCC6, XRN2, YBX1, YWHAE, YWHAQ, YWHAZ, YY1, ZBTB16, ZMYND11, ZNF148

Column: pone.0064838.s001.xls-mHTT-LRIF1
Genes (582): AATF, ABCD3, ABL1, ACACA, ACD, AGO2, AHR, AIRE, AKAP8L, ANAPC2, ANAPC5, ANXA1, ANXA7, APAF1, APC, AR, ARHGDIA, ARID4A, ARID4B, ARIH2, ARNT2, ARRB1, ARRB2, ASAP1, ATF2, ATF3, ATF6, ATG3, ATM, ATP5MF, ATR, ATRX, ATXN3, ATXN7, AXIN1, BABAM2, BACH1, BAZ1B, BCAP31, BCL11A, BCL2, BCL2L1, BCL6, BECN1, BID, BIRC2, BLM, BMAL1, BRCA1, BRCA2, BRD4, BRD8, BRF1, BRMS1, C1QBP, CALCOCO1, CALM1, CAMK2A, CARM1, CARS1, CASP10, CASP14, CASP2, CASP8, CBL, CBX8, CCDC106, CCL18, CCNA2, CCNB1, CCNC, CCND1, CCND3, CCNE1, CD101, CD4, CDC16, CDC20, CDC37, CDC42, CDC5L, CDC6, CDH1, CDK1, CDK2, CDK4, CDK5, CDK5RAP2, CDK9, CDKN2A, CEBPB, CFLAR, CHD3, CHUK, CIAO2B, CLIP1, COBL, COPS5, CPSF1, CREB1, CREBBP, CREG1, CRMP1, CSNK1A1, CSNK2A1, CSNK2A2, CSNK2B, CSTF2, CTBP1, CTNNB1, CUL1, DACH1, DBI, DDX17, DDX5, DEDD, DHX30, DHX58, DHX9, DICER1, DLG4, DLX2, DNAJA1, DNAJB1, DNAJB2, DNM1, DNM1L, DNM2, DNMT1, DPF2, DRAP1, E2F1, E2F3, EEF1A1, EFEMP2, EGFR, EHMT2, EIF2AK2, EIF3B, EIF3C, EIF3E, ELF1, EMD, EP300, EPS15, ERCC3, ERH, ESR1, ESR2, ETS1, ETS2, ETV6, EWSR1, EZH2, EZR, FADD, FAS, FBXW7, FEZ1, FOS, FOSL1, FOXO1, FUS, GABARAPL1, GADD45A, GAPDH, GATA1, GNAS, GRB2, GRIP1, GSK3B, GTF2A1, GTF2B, GTF2E1, GTF2E2, GTF2F2, GTF2H4, GTF2I, GTPBP4, H1-2, H2AC20, H2AX, H3-3A, H3-4, H3C1, H3C6, H4C1, HABP4, HAP1, HCFC1, HDAC1, HDAC2, HDAC3, HDAC4, HDAC5, HDAC9, HDGF, HERC2, HEY2, HGS, HIP1, HIPK2, HMGA1, HMGB1, HMGB2, HNF4A, HOXB9, HOXC11, HSF1, HSP90AA1, HSPA1A, HSPA4, HSPA5, HSPA8, HSPA9, HSPB1, HSPD1, IFT57, IKBKB, IKBKG, IKZF1, ILF3, IMMT, ING2, ING4, INSIG2, IRF3, IRF8, IRS1, ITCH, JUN, KAT2A, KAT2B, KAT5, KAT7, KAT8, KDM1A, KHDRBS1, KLF16, KMT2A, KPNB1, L3MBTL1, LBR, LRIF1, LYAR, MAF, MAGEA11, MAML1, MAP1LC3A, MAP1LC3B, MAP3K5, MAP3K8, MAPK1, MAPK14, MAPK3, MAPK8, MAPK9, MATR3, MAVS, MDH1, MDM2, MED1, MED17, MED21, MEN1, MLF1, MLF2, MLLT1, MLLT3, MORF4L1, MRE11, MSH2, MSH6, MSL2, MSN, MSX2, MTA2, MTOR, MYC, MYOD1, NAT10, NCOA1, NCOA2, NCOA3, NCOR1, NCOR2, NDRG1, NEDD8, NFE2L2, NFKB1, NFKB2, NFKBIA, NFYA, NFYC, NLK, NOD1, NOL3, NONO, NOP53, NOTCH1, NPAS4, NPM1, NR0B2, NR1H3, NR2E3, NR2F1, NR3C1, NR4A1, NR5A1, NRBF2, NTRK1, NUDT21, NUP98, OGT, ORC2, ORC3, PA2G4, PACSIN1, PACSIN2, PACSIN3, PAK1, PARP1, PAX3, PBX1, PCBD1, PCK1, PCM1, PCNA, PCNT, PDCD7, PDLIM7, PDPK1, PEA15, PEX11A, PEX11B, PFDN1, PFDN5, PFN2, PGAM1, PGR, PIAS1, PIAS2, PIDD1, PIK3C3, PIK3CA, PIK3R4, PIN1, PINK1, PIWIL1, PKM, PLCD1, PLCG1, PLD2, PML, POLA1, POLR2A, POLR2B, POLR3C, POT1, POU2F1, POU2F2, POU5F1, PPA1, PPARG, PPARGC1A, PPP1CA, PPP2R2A, PRDX1, PRKAA1, PRKAA2, PRKCA, PRKCI, PRKCZ, PRKDC, PRKN, PRKRA, PRMT1, PRMT5, PRPF40A, PSMA1, PSMA3, PSMA4, PSMC2, PSMC5, PSMD4, PTEN, PTPRO, PTTG1, RAB4A, RAC1, RAD23A, RAD23B, RAD51, RAF1, RALGDS, RAN, RANBP2, RARA, RB1, RB1CC1, RBBP4, RBBP5, RBBP7, RBM39, RBP1, RBPJ, RCC1, REL, RELA, REST, RGS2, RIC8A, RIPK1, RNF4, RNF41, RPA1, RPA2, RPL23, RPL26, RPLP1, RPS15A, RPS6KB1, RPS7, RPTOR, RUNX1, RUVBL2, RXRA, SAP130, SAP18, SAP25, SAP30, SAT1, SATB1, SEPTIN8, SERTAD1, SETDB1, SF1, SFN, SFPQ, SH3GL1, SH3GL3, SH3KBP1, SIN3A, SIN3B, SIRT1, SIRT3, SKI, SKP2, SLX1B, SMAD1, SMAD2, SMAD3, SMAD4, SMAD7, SMARCA2, SMARCA4, SMARCAD1, SMARCB1, SMARCC1, SMARCC2, SMC1A, SMC3, SNCA, SOX2, SP1, SP3, SPI1, SPIB, SQSTM1, SRC, SREBF2, SRF, SRRM1, SRRM2, SRY, SSB, STAT1, STAT3, STAU1, STIP1, STUB1, SUMO1, SUMO2, SUMO3, SUMO4, SUV39H1, SUZ12, SYK, SYN1, SYVN1, TADA2A, TAF1, TAF11, TAF13, TAF1C, TAF2, TAF5, TAF5L, TAF8, TAF9, TAL1, TARDBP, TBK1, TBP, TBX21, TCF12, TCF3, TCF4, TDG, TERF1, TERF2, TERF2IP, TERT, TGM2, THRB, TK1, TLE1, TLX3, TNFRSF1A, TNNT1, TOP1, TOPORS, TP53, TP53BP1, TP53BP2, TP73, TRADD, TRAF1, TRAF2, TRAF6, TRIM24, TRIM27, TRIM28, TRIP13, TRRAP, TSC1, TSG101, UBC, UBE2A, UBE2E2, UBE2I, UBE2L3, UBE2N, UBQLN1, UBR5, UBTF, UCHL5, UGDH, UIMC1, UNC119, USF1, USF3, USP11, USP22, USP42, USP7, UTP14A, UVRAG, VAV1, VHL, VIM, WAS, WASL, WDR33, WDR5, WDR62, WWOX, XIAP, XRCC5, XRCC6, YWHAE, YWHAQ, YWHAZ, YY1, ZBTB16, ZEB1, ZHX1, ZMIZ1, ZMYND11, ZNF148, ZNF746, ZWINT

Column: pone.0064838.s001.xls-mHTT-GTF2A1
Genes (585): AATF, ABCD3, ABL1, AGO1, AKT1, ANAPC2, ANAPC5, ANAPC7, ANXA1, ANXA7, APAF1, APBB1IP, APC, APP, APPBP2, AR, ARHGDIA, ARID4B, ARIH2, ARNT, ARRB1, ARRB2, ASAP1, ASF1A, ATF4, ATF6, ATF7IP2, ATG14, ATG5, ATM, ATR, ATRX, ATXN1, ATXN3, ATXN7, AURKA, AURKB, BAK1, BANF1, BANP, BARD1, BAZ1B, BCAP31, BCL11B, BCL2, BCL2L1, BCL6B, BCR, BECN1, BID, BLM, BMAL1, BRCA1, BRCA2, BRF2, BTG1, BTRC, CABIN1, CALM1, CAMK2A, CARM1, CASK, CASP10, CASP14, CASP2, CASP3, CASP4, CASP8, CASP9, CBL, CCNA1, CCNA2, CCNB1, CCNE1, CCT5, CD4, CD40, CDC16, CDC20, CDC37, CDC42, CDC5L, CDC6, CDC73, CDH1, CDK2, CDK3, CDK4, CDK5, CDK7, CDK9, CDKN1A, CDKN2A, CFAP263, CFLAR, CHAF1A, CHD3, CHD4, CIAO1, CLINT1, COPS5, CPSF1, CPSF2, CREB1, CREBBP, CRMP1, CSNK1A1, CSNK2A1, CSNK2B, CSTF2, CTBP1, CTCF, CTNNB1, CUL1, DAXX, DBI, DCTN1, DDX17, DDX21, DDX5, DEDD, DGCR8, DHX58, DHX9, DLG4, DNAJB1, DNAJB6, DNM2, DNMT1, DOT1L, DPYSL4, DRAP1, DST, DVL2, E2F1, E2F4, EEF1A1, EEF1G, EGFR, EHMT2, EIF2AK2, EIF3B, EIF6, EMD, EP300, ESR1, ESR2, ETS2, EWSR1, EZR, FADD, FAS, FASLG, FCHSD1, FEZ1, FIS1, FOS, FOSL1, FOXM1, FOXO1, FUS, FXYD6, GADD45A, GAPDH, GIT1, GLI3, GPR37, GRB2, GRIK5, GSK3B, GSTP1, GTF2A1, GTF2A1L, GTF2B, GTF2E2, GTF2F1, GTF2F2, GTF2H1, GTF3C2, GTF3C3, H1-2, H2AC20, H2AX, H3-3A, H3-4, H3C1, H3C6, H4C1, HAP1, HCFC1, HDAC1, HDAC2, HDAC3, HDAC4, HDAC5, HDAC9, HDGF, HERC2, HGS, HIC1, HIF1A, HLA-DRB1, HMGA1, HMGB1, HNF1A, HNF4G, HNRNPC, HNRNPK, HOXD10, HSF1, HSP90AA1, HSPA1A, HSPA1L, HSPA4, HSPA5, HSPA8, HSPA9, HSPB1, HSPD1, IKBKB, IKBKG, IKZF2, IKZF4, ILF2, ILF3, IMMT, ING1, ING2, ING5, IQGAP1, IRF5, IRF8, ITCH, JADE2, JUN, KARS1, KAT2A, KAT2B, KAT5, KAT7, KDM1A, KDM5A, KDM5C, KHDRBS1, KMT2A, KMT5A, LRIF1, LRPAP1, LY96, LYL1, MAD2L1BP, MAF, MAGEA11, MAGED1, MAP1LC3A, MAP1LC3B, MAP3K5, MAPK1, MAPK14, MAPK3, MAPK8, MAPK9, MAPKAP1, MAPT, MCM2, MDC1, MDM2, MECP2, MED17, MED25, MEF2D, MGMT, MKNK1, MLLT1, MLLT3, MNAT1, MORF4L1, MORF4L2, MSH2, MTA2, MTOR, MYB, MYBL2, MYC, MYCBP2, MYCN, MYOD1, MYOG, NBN, NCOA1, NCOA3, NCOA6, NCOR1, NCOR2, NDRG1, NEDD8, NEUROG1, NFATC2, NFE2L2, NFKB1, NFKB2, NFKBIA, NFKBIE, NFYA, NFYC, NGFR, NKX3-1, NLK, NLRP1, NOC2L, NOC3L, NOL3, NOTCH4, NPAS2, NR0B2, NR2F1, NUCLEOLIN, NUMB, OGA, OGT, OPTN, ORC2, ORC4, OTUD1, OTUD5, P4HB, PACSIN1, PACSIN2, PARK7, PARP1, PAX3, PAX6, PBX1, PCBD1, PCK1, PCNA, PDPK1, PEA15, PELP1, PEX11A, PEX11G, PFDN1, PGR, PHF12, PIAS2, PIAS3, PIDD1, PIK3C3, PIK3CA, PIN1, PKM, PLAAT3, PLCG1, PML, PMVK, POLR2A, POT1, POU5F1, PPARG, PPARGC1A, PPP2R2A, PPP2R5A, PPP4C, PRKAA1, PRKCA, PRKCD, PRKCI, PRKCZ, PRKDC, PRKN, PRMT1, PRMT5, PRPF40A, PSEN1, PSEN2, PSMA1, PSMA3, PSMA4, PSMC5, PSMD10, PSMD11, PSMD2, PSMD4, PSME3, PTPRO, PYGO2, RAF1, RALA, RALBP1, RANBP2, RARA, RB1, RB1CC1, RBBP4, RBBP5, RBBP7, RBPJ, RCC1, REL, RELA, RELB, RFC1, RHEB, RICTOR, RIPK1, RNF185, RPA2, RPL11, RPL23A, RPS6, RPS6KA5, RPS6KB1, RRAS2, RUNX1, RUNX1T1, RUVBL1, RUVBL2, RXRA, S100B, SAP30, SAT1, SATB1, SCN5A, SENP3, SERPINB9, SERTAD1, SET, SETD2, SETDB1, SF3B1, SFN, SFPQ, SH3GL1, SH3GL3, SH3KBP1, SIM2, SIN3A, SIN3B, SIRT1, SIRT2, SKI, SLX1B, SMAD1, SMAD2, SMAD3, SMAD4, SMARCA2, SMARCA4, SMARCA5, SMARCAD1, SMARCB1, SMARCC1, SMC3, SMN1, SMURF1, SMYD2, SNCA, SNCAIP, SNTA1, SNW1, SOX2, SP1, SP3, SP4, SPARC, SQSTM1, SRC, SREBF1, SREBF2, SRF, SRRM1, SRRM2, STAT1, STAT3, STAU1, STK11, STK4, STUB1, SUB1, SUMO1, SUMO2, SUMO4, SUPT3H, SUPT7L, SUV39H1, SUZ12, SYK, SYN1, SYNJ1, TADA1, TADA3, TAF1, TAF10, TAF11, TAF13, TAF1A, TAF1D, TAF4, TAF6, TAF7, TAF8, TAF9, TAL1, TBL1X, TBP, TBPL1, TCF3, TCF7L2, TERF1, TERF2, TERT, TFAP2A, TGM2, THRA, TK1, TLE1, TLE5, TNFRSF1A, TNIP2, TNNT1, TOPORS, TP53, TP53BP1, TP73, TRADD, TRAF2, TRAF6, TRIAP1, TRIM27, TRIM28, TRIM63, TRIP4, TRRAP, TSC1, TSC22D3, TSG101, TUBA1A, TUBG1, TXN, UBC, UBE2A, UBE2E2, UBE2I, UBE2L3, UBE2N, UBE3A, UBR5, UBTF, UCHL1, UCHL5, UHRF2, UIMC1, UNC119, USF2, USP11, USP2, USP22, USP39, USP7, UTP14A, VAV1, VDR, VHL, VIM, VRK2, WAS, WBP4, WDR33, WDR48, WDR5, WIPF1, XIAP, XRCC5, XRCC6, XRN2, YBX1, YWHAE, YWHAQ, YWHAZ, YY1, ZBTB16, ZBTB4, ZEB1, ZHX1, ZNF24
